Source: Rummagene, which extracts columns of genes from supplementary tables. Genes are given as human symbols even where the study used another organism, and not in the table's order.

Genes (5): FAM184A, LAMA4, MARVELD2, NCBP1, NT5DC1
Column: 12265_2022_10347_MOESM1_ESM.xlsx-S9-Gene_name
Caption: Genotyping data, including genotyping information for the PLN:c.40_4**2**  Supplementary file1 (XLSX 23 KB)

Genes (58): ACTC1, AMPD3, AOC1, BAG3, CACNB2, CAND2, CCDC59, CPEB4, CRIM1, DSG2, EXOG, FADS2, FHOD3, GOSR2, GSS, HEATR5B, HEMK2, HIVEP1, HLF, ICOSLG, ILK, KCNH2, KCNQ1, KCNQ2, KLF12, LITAF, LRCH1, LRIG1, MAPT, MITF, MPPED2, MYH7, NSRP1, PREP, PRKCA, RASL11A, RBM20, SCN10A, SCN5A, SETBP1, SFRP2, SIPA1L1, SLC25A27, SLC35F1, SLIT2, SOX5, STK32B, STRN, TBX5, TKT, TNNC1, TNNI3, TPM1, TTN, USP25, VTI1A, WIPF1, XYLB
Column: 12265_2022_10347_MOESM9_ESM.xlsx-S6A-Supplementary_Table_6A_Region_level_burden_tests_variants_with_MAF_0_05_only; 12265_2022_10347_MOESM9_ESM.xlsx-S6B-Supplementary_Table_6B_Region_level_burden_tests_variants_with_MAF_0_01_only
Caption: in symptomatic carriers (two-sided p value = 4.27 × 10–11, Fig. 6b, Supplementary Table **8**)  Supplementary file9 (XLSX 41 KB)

Paper: PMC10721704
